Source: Rummagene, which extracts columns of genes from supplementary tables. Genes are given as human symbols even where the study used another organism, and not in the table's order.

Genes (31): MUC5B GPR179 NUP210L SHROOM2 PKHD1L1 VEGFC XIRP2 MUC2 CACNA2D1 CC2D2A ASCC3 CHRM3 LRRC2 SLC5A7 NXPE4 KMT2C TPSAB1 DNAH7 UNC5D ZFAND4 TP53 PIK3C2B P2RY13 FOXD4L1 BRCA2 DYNC1I1 MYO16 CDSN IGFN1 MUC16 AMIGO2
Column: gkv111.nxml--Gene
Caption: the expected background mutation rates corrected for gene size and specific mutation rate (Table **2**)  Significantly mutated genes in early stage HGS ovarian cancer from 15 Mayo Clinic patientsTP53TPSAB1FOXD4L1XIRP2VEGFCFAM55DASCC3GPR179AMIGO2NUP210LCDSNP2RY13SLC5A7CHRM3DYNC1I1ANUBL1LRRC2CACNA2D1BRCA2UNC5DMUC16CC2D2ASHROOM2MUC2MYO16MUC5BPKHD1L1PIK3C2BMLL3IGFN1DNAH7

Genes (5): RAD51D CHEK2 BRCA2 RAD51C BRCA1
Column: gkv111.nxml--Unnamed_12

Paper: PMC4538798
